Gene lists read by software from the paper's tables and supplementary files (Rummagene). Names were converted to human gene symbols, whatever the organism studied; row order is not kept.

Genes (96): ALOX15B APOL2 ARHGAP26 ATF3 BBC3 BIRC3 BMAL2 C3 CASP4 CCL20 CCND3 CD38 CD40 CD83 CFB CFLAR CLDN1 CNKSR3 CTSS CXCL2 CXCL3 CXCL8 DDX60 DDX60L DENND2B DRAM1 EGF EPSTI1 GBP1 GBP2 GBP4 GCA HERC6 HLA-B HLA-C HLA-F ICAM1 IFI44 IFI44L IFIH1 IFIT3 IRF1 ITPKC JAK2 LAMB3 LAMP3 LAP3 LDLR LYN MEF2C MX1 MX2 MYO6 NCOA7 NFKB1 NFKBIA NFKBIZ NUB1 OPTN PARP14 PLPP3 PNRC1 PPP1R15A PSMB9 PSTPIP2 PTPRN2 RASGRP1 RASSF5 RELB RIGI RIPK2 RNF213 SAMD9L SAT1 SGPP2 SLC30A4 SLC6A14 SOD2 STAT1 STAT3 STS TAP1 TCIM TNFAIP2 TNFAIP3 TNIP1 TRAFD1 TRIM22 TRIM5 UBE2E2 WARS1 XAF1 XRN1 ZC3H12C ZC3HAV1 ZNFX1
Column: 41467_2024_46469_MOESM11_ESM.xlsx-Supp_data_8_DEG_DTA_like-Gene

Paper: PMC10933319
